Source: Rummagene, which extracts columns of genes from supplementary tables. Genes are given as human symbols even where the study used another organism, and not in the table's order.

Genes (324): ABI1, ACAT2, ACO2, ACP1, ACTA1, ACTN1, ACTN4, ACTR3, ADH7, AGRN, AHCY, AIMP1, AK1, AKR1C1, AKR1C2, AKR1C3, AKR7A2, ALCAM, ALDH1A1, ALDH2, ALDH3A1, ALDH3B1, ANP32A, ANXA1, ANXA11, ANXA2, ANXA4, ANXA5, ANXA6, ANXA7, APEX1, APRT, ARPC4, ARSA, ATP12A, ATP1A1, ATP1B1, ATP6V1B1, ATP6V1B2, ATP6V1G1, B2M, BKGD, BPIFB1, C3, CAP1, CAPN1, CAPN2, CAPNS1, CAPS, CAPZA1, CAPZB, CAT, CBR1, CCDC170, CCT3, CCT4, CCT5, CD55, CDC42, CEACAM5, CES1, CFB, CFH, CFL1, CLIC1, CLIC6, CLTC, CLU, CMPK1, CNDP2, CNP, COMT, CP, CPSF6, CRIP1, CRIP2, CROCC2, CST3, CSTB, CTSB, CTSC, CTSD, CTSH, CTSL, CTSZ, CXCL1, CXCL10, DDB1, DDX1, DDX17, DDX39B, DDX5, DENR, DLD, DNAJB13, DSC3, DSTN, DYNC2H1, ECH1, ECHS1, EEF1A1, EEF2, EFEMP1, EFHD2, EIF4G1, EIF6, EML2, ENO1, ENO2, ENPP3, EPPK1, ERICH3, ESD, ETHE1, EZR, FABP5, FCGBP, FDXR, FLNB, FUBP1, GAPDH, GCLC, GDI2, GGCT, GLOD4, GLRX, GLUD1, GMPR2, GNB1, GNB2, GOT2, GPX1, GSR, GSS, GSTP1, GUK1, H3-3A, H3C1, H3C15, HDGF, HINT1, HNRNPAB, HNRNPD, HNRNPDL, HNRNPK, HNRNPL, HNRNPM, HNRNPU, HROB, HSP90AA1, HSP90AB1, HSP90B1, HSPA1A, HSPA1L, HSPA2, HSPA6, HSPA8, HSPD1, HSPH1, IDH1, IDH2, IFT20, IFT27, IFT74, IGFBP2, IGFBP7, IQGAP1, ISG15, KLK11, LCN2, LDHA, LDHB, LDHC, LGALS3, LGALS3BP, LGALS7, LHPP, LMNB2, LTA4H, LTF, LZTFL1, MACROH2A1, MDH1, MDH2, MGST1, MGST3, MIF, MSMB, MTCH2, MUC16, MUC4, MUC5AC, MUC5B, MVP, MYH9, MYL12B, MYO1D, NANS, NAPRT, NME2, NPM1, NUCLEOLIN, PABPC1, PABPC4, PAPSS1, PARK7, PCBP1, PCBP2, PDIA3, PDLIM1, PEBP1, PGAM1, PGK1, PGLS, PHGDH, PI3, PIGR, PKM, PLEC, PLIN3, POTEJ, PPIA, PPL, PPP2R1A, PPP2R1B, PRDX1, PRDX5, PRDX6, PRKAR2A, PROM1, PSCA, PSMA5, PSME1, PTGES3, QARS1, RAC1, RARRES1, RHOC, RNASE4, RNH1, RNPEP, RPL18, RPL23, RPL30, RPL36A, RPL4, RPLP0, RPS28, RPS3, RPS6, RSPH1, RUVBL1, RUVBL2, S100A11, S100A8, SCGB1A1, SCGB3A1, SCRN1, SDHA, SELENBP1, SERPINB1, SERPINB5, SERPINF1, SFN, SH3BGRL3, SKP1, SLC34A2, SLPI, SNRPD2, SNRPE, SNRPF, SOD1, SPATA18, SPTBN4, SRC, SRI, SRSF1, STIP1, SUCLG1, TAGLN2, TALDO1, TCN1, TCP1, TEKT4, TF, TGM2, TIMP1, TKFC, TKT, TLR2, TMT1A, TPI1, TPM4, TPPP3, TPT1, TRIM2, TSGA10, TSPAN1, TUBA1A, TUBA1C, TUBB, TUBB2A, TUBB2B, TUBB3, TUBB4B, TUBB6, TUBB8, TUBB8B, U2AF2, UBA1, UBE2D3, UGDH, UQCRC1, UQCRH, VCP, VDAC1, VDAC2, VDAC3, VSTM2L, WDR1, WFDC2, YES1, YWHAE, YWHAZ
Column: pnas.2120419119.sd01.xlsx-P2119_human-Sameset_Genename

Genes (123): ACTN1, ACTN4, ADH7, AIFM1, AK1, AKR1C1, AKR1C2, AKR1C3, AKR7A2, ALCAM, ALDH1A1, ALDH2, ALDH3A1, ANXA1, ANXA11, ANXA2, ANXA4, B2M, BPIFB1, C3, CAP1, CAPS, CAPZB, CAT, CCDC170, CCT7, CFB, CFH, CFL1, CLIC1, CLU, CMPK1, COMT, CP, CRIP1, CTSB, CTSC, CTSZ, CXCL1, DLD, DNAJB13, DSTN, ECHS1, EEF1A1, EEF2, ENO1, ENO2, ESD, EZR, FABP5, FCGBP, FLNB, GAPDH, GGCT, GLRX, GLUD1, GNB1, GPX1, H3-3A, H3C15, HNRNPA2B1, HSPA1A, HSPA6, HSPA8, HSPD1, IGFBP2, IGFBP7, LCN2, LDHB, LGALS3, LGALS3BP, MDH1, MDH2, MSMB, MUC5AC, MUC5B, NME2, PARK7, PCBP1, PCBP2, PGAM1, PGK1, PGLS, PIGR, PKM, PRDX1, PRDX5, PRDX6, PSMD9, RUVBL1, S100A11, SCGB1A1, SCRN1, SFN, SH3BGRL3, SLPI, SOD1, TALDO1, TCN1, TCP1, TPI1, TPM4, TPPP3, TPT1, TSPAN1, TUBB, TUBB2A, TUBB2B, TUBB3, TUBB4B, TUBB6, TUBB8, TUBB8B, TXNDC17, UGDH, UQCRC1, VCP, VDAC1, VSTM2L, WFDC2, YWHAB, YWHAZ, ZNF174
Column: pnas.2120419119.sd01.xlsx-P2165_human-Sameset_Genename

Genes (35): ACSL6, ALDH1A1, ANXA10, ANXA2, ANXA6, CAPS, CFB, CP, CTSC, CXCL1, ENO1, ENO2, GNB1, GSTP1, H3-3A, HNRNPM, HSPA1A, HSPA6, HSPA8, LCN2, LGALS3BP, MDH1, MUC5B, MVP, PARK7, PIGR, PRDX5, TPPP3, TSPAN1, TUBB, TUBB2A, TUBB2B, TUBB3, TUBB4B, VCP
Column: pnas.2120419119.sd01.xlsx-PBS_human-Sameset_Genename

Paper: PMC8833197
